Gene lists read by software from the paper's tables and supplementary files (Rummagene). Names were converted to human gene symbols, whatever the organism studied; row order is not kept.

Genes (5): OPRD1, DST, STH, CBARP, CFH
Column: aab-64-7.nxml--Unnamed_0; aab-64-7.nxml--Population
Caption: Nei's genetic distances (above the diagonal) and Nei's standard genetic distances (below the diagonal) for nine sheep populationsSTHHUSSUFDSTDOPGMMBAMBASDOS

Paper: PMC8160997
